Gene lists read by software from the paper's tables and supplementary files (Rummagene). Names were converted to human gene symbols, whatever the organism studied; row order is not kept.

Genes (6): ALOX15, ALOX5, C3, FPR2, GAPDH, LCN2
Column: 40478_2024_1767_MOESM2_ESM.docx-0-Primers

Paper: PMC11010376
